Paper: PMC7249423
Source: Rummagene, which extracts columns of genes from supplementary tables. Genes are given as human symbols even where the study used another organism, and not in the table's order.

Column: 40164_2020_165_MOESM2_ESM.xlsx-Table_S1-Unnamed_1
Caption: that 3 immune subtypes were identified in 374 HCC samples (Additional file 3: Fig. S**2**)  Additional file 2. Additional tables
Genes (995): A1CF A2M ABCA6 ABCA8 ABCC9 ABI3BP ACKR1 ACSS3 ACTA2 ACTL6A ACTN1 ACTR3B ACVR1 ACVR2A ACVRL1 ADAM12 ADAMTS2 ADAMTS5 ADAMTS9 ADAMTSL2 ADCY1 ADCY4 ADCYAP1 ADGRA2 ADGRF5 ADGRG6 ADGRL4 ADH1A ADPRH ADRA2A ADTRP AEBP1 AFF3 AGTR1 AHI1 AKAP12 ALDH1A1 ALKBH2 ALKBH3 ALOXE3 AMHR2 AMPD1 AMPH ANGPTL2 ANK1 ANK2 ANP32E ANTXR1 ANXA6 AOC3 AP1S2 APBB2 APEX1 APEX2 APLF APLNR APOBEC3B APOD APOH APOLD1 AQP1 ARHGAP6 ARHGEF15 ARID3A ARRB1 ARSB ASPM ATAD2 ATM ATP10A ATP5MJ ATP9A ATR ATRIP AURKA AURKB AZGP1 BAALC BAMBI BAX BDKRB2 BEND5 BGN BHLHE41 BIRC5 BLM BMP2 BMP7 BMPER BMPR1B BNC2 BRCA1 BRCA2 BRIP1 BST1 BST2 BTG3 BUB1B C1orf116 C7 CACHD1 CACNA1C CACNA2D2 CALB2 CALCRL CALD1 CAPN6 CAV1 CAVIN1 CCBE1 CCDC102B CCDC170 CCL11 CCL2 CCL21 CCL4 CCN1 CCN2 CCNA2 CCNB1 CCNB2 CCNE2 CCNH CCR7 CD1A CD200 CD207 CD248 CD34 CD36 CD38 CD58 CD70 CD86 CD8A CD93 CDC20 CDC25C CDC45 CDC6 CDC7 CDH11 CDH20 CDH3 CDH5 CDH6 CDK1 CDK4 CDK7 CDKN3 CDSN CENPA CENPE CENPF CENPN CENPU CEP55 CETN2 CETP CFAP74 CHAC1 CHAF1A CHEK1 CHEK2 CHN1 CHPF CHRD CHRDL1 CHST2 CIAPIN1 CILP CLCF1 CLEC11A CLEC14A CLEC3B CLEC4M CLIC3 CLIC5 CLIP3 CLK2 CLTB CNRIP1 CNTFR COL10A1 COL11A1 COL14A1 COL15A1 COL17A1 COL18A1 COL1A1 COL1A2 COL3A1 COL4A1 COL4A2 COL5A1 COL5A2 COL5A3 COL6A1 COL6A2 COL6A3 COL8A1 COLEC12 COLGALT2 CORIN COX7B CPA3 CPED1 CRABP1 CRCT1 CRISPLD2 CRYBG2 CSF1 CSF2 CSF3 CSGALNACT2 CTF1 CTLA4 CTSE CTSG CTSK CXCL1 CXCL10 CXCL12 CXCL14 CXCL2 CXCL5 CXCL6 CXCL9 CXCR1 CXCR2 CXCR3 CXCR6 CYP1B1 CYP27A1 CYSLTR2 DAAM2 DACT1 DCHS1 DCLRE1C DCN DDB1 DDB2 DDR2 DENND2A DEPDC1 DGKI DHFR DHRS1 DHRS9 DICER1 DIPK2B DIXDC1 DKK2 DLC1 DLGAP5 DMBT1 DMXL2 DOK5 DONSON DPEP1 DPP4 DPT DSC1 DSC3 DSCC1 DSG1 DSP DST DUSP5 DUT DYSF E2F5 E2F8 EBF1 EBF2 ECM2 ECSCR ECT2 EDA EDNRA EDNRB EFEMP1 EFEMP2 EGF EGFL6 EGFR EHD2 EIF4EBP1 ELANE ELSPBP1 EMCN EMILIN1 ENDOV ENG ENOX1 ENPEP ENPP2 ENPP4 EPCAM EPO EPOR EPS8 EPS8L1 ERCC1 ERCC2 ERCC3 ERCC4 ERCC5 ERCC6 ERCC6L ERCC8 ESAM ESPL1 ETS1 EVI5 EVPL EXO1 EYA4 EZH2 F13A1 F2R F3 FABP3 FABP4 FAM107A FAM13C FAN1 FANCA FANCB FANCC FANCD2 FANCE FANCF FANCG FANCI FANCL FANCM FAP FAS FAT4 FBLN1 FBLN2 FBLN5 FBN1 FBXL7 FBXO5 FEN1 FERMT2 FGF7 FGFR2 FHL5 FILIP1L FIRRM FMOD FN1 FOXM1 FPR1 FRZB FSCN1 FSTL1 FSTL3 FYN FZD4 GARIN1B GAS7 GATA3 GFRA3 GGH GGT1 GGT5 GIMAP8 GINS1 GINS2 GJA4 GJA5 GJB3 GJB5 GLT8D2 GMPR GNA15 GNG11 GNG7 GNS GPR137B GPR4 GPSM2 GREM1 GSTA4 GTF2H1 GTF2H2 GTF2H3 GTF2H4 GTF2H5 GTSE1 GUCY1A2 GUF1 GZMA GZMB H2AC8 H2AX HBB HBEGF HDC HELLS HEPH HERPUD1 HEYL HGF HIC1 HJURP HLTF HLX HMBOX1 HMGA1 HMMR HOXB13 HPCAL1 HPGDS HS3ST2 HSPA2 HSPA4 HSPA4L HSPA5 HTR2A HUS1 ICAM2 IDO1 IFNA10 IFNA14 IFNA17 IFNA21 IFNA5 IFNA7 IFNAR1 IFNAR2 IFNB1 IFNG IFNGR1 IFNGR2 IFNW1 IGF1 IL10 IL11 IL12RB2 IL13RA1 IL13RA2 IL17A IL17RA IL18 IL19 IL1A IL1B IL1R1 IL1R2 IL1RN IL20RA IL22 IL22RA1 IL24 IL26 IL33R IL36G IL3RA IL4R IL5RA IL6 IL6R IL7R INHBA INHBB INHBE ISLR ITGA1 ITGA5 ITGA8 ITGA9 ITGB1 ITGB3 ITGBL1 IVL JAKMIP3 JAM2 JAM3 JCAD JUP KCND2 KCNE4 KCNH2 KCNJ8 KCNMB1 KCNN3 KCTD12 KDR KIF11 KIF14 KIF15 KIF18A KIF23 KIF2C KIF4A KIT KL KLK7 KRT1 KRT14 KRT16 KRT34 KRT6A KRT6B KRT6C LAD1 LAIR2 LAMA2 LAMA3 LAMA4 LAMC2 LAMP5 LDB2 LDLRAD4 LEP LGI2 LHFPL6 LIF LIFR LIG1 LIG3 LIG4 LIMA1 LMNB1 LPAR4 LPL LRP8 LRR1 LRRC15 LRRC17 LRRC2 LRRC32 LRRN3 LSAMP LTA LTBP2 LTBR LUM LYPD3 LYVE1 MAD2L1 MAGEL2 MAN1A1 MAN1C1 MAOB MAP1LC3C MAP7D1 MB MBD4 MCM10 MCM4 MCM5 MDC1 MEAK7 MEF2C MELK MEOX2 MFAP4 MGMT MGP MICAL2 MITF MKI67 MLH1 MLH3 MLPH MMP1 MMP14 MMP2 MMP3 MMP9 MMRN1 MMRN2 MMS19 MNAT1 MPG MPL MRTFB MS4A2 MSH2 MSH3 MSH4 MSH5 MSH6 MSMB MT-ND4 MTFR1 MUC5B MUTYH MXD1 MXRA8 MYBL1 MYBL2 MYCT1 MYEF2 NAALADL1 NAP1L3 NBEA NCAPD2 NCAPG NCAPG2 NCAPH NDC80 NDNF NEIL1 NEIL2 NEIL3 NEK2 NHEJ1 NID2 NMU NOD2 NODAL NOTCH4 NOX4 NPM2 NR4A3 NR5A2 NRP1 NRXN3 NT5E NTHL1 NUDT1 NUSAP1 OGG1 OGN OIP5 OLFML1 OLFML2B OLFML3 OMD OSR2 OVOL1 PADI2 PAK5 PALB2 PARM1 PARP1 PARP2 PARP3 PBK PCDH12 PCDH17 PCDH8 PCNA PCOLCE PDE1A PDE1B PDE3B PDE4B PDGFA PDGFB PDGFC PDGFD PDGFRA PDGFRB PDGFRL PDIA2 PDSS1 PDZK1IP1 PDZRN3 PECAM1 PEG3 PER1 PER2 PFKFB3 PGLYRP4 PGM5 PGPEP1 PHACTR1 PHEX PHLDA2 PIEZO2 PIMREG PIR PITX1 PKP3 PLCB4 PLCL1 PLEK2 PLIN3 PLK1 PLK4 PLPP3 PLPPR4 PLVAP PLXDC1 PLXNC1 PLXND1 PMCH PML PMP22 PMS1 PMS2 PNKP PNLIPRP2 PNMA2 POLB POLD1 POLE POLG POLH POLL POLM POLQ POSTN PPBP PPL PPM1H PPP1R13L PPP1R9A PPP6R1 PRAME PRC1 PRELP PRF1 PRKDC PRKG1 PRLR PROCR PROM1 PRRX1 PSMC2 PSMD1 PSMD14 PSMD3 PSMD6 PSMD7 PTGDR PTGFR PTGIR PTGIS PTH1R PTPRB PTPRM PTTG1 PVR QPRT RACGAP1 RAD1 RAD17 RAD18 RAD21 RAD23A RAD23B RAD51AP1 RAD51C RAD54B RAD54L RAD9A RAI2 RARRES2 RASL12 RCAN2 RCN3 RECK RECQL4 RECQL5 RELN RFC3 RFC4 RFTN1 RFXAP RGL1 RGMA RGS22 RGS5 RHOD RHOJ RIF1 RIN1 RNASEH2A RNF168 RNF4 RNF8 ROBO4 ROR1 RORC RPA1 RPA2 RPA3 RPA4 RPS6KA4 RRM2 RRM2B RUNX1T1 S100A12 S100A2 S100A7 S100A8 S100A9 S1PR1 SAA4 SALL2 SAMD14 SAMD9 SCEL SCUBE3 SDC2 SEC24D SELENBP1 SELP SEM1 SERPINE1 SERPINF1 SETMAR SFN SFTPB SGCB SGCD SH2B3 SHCBP1 SHISAL1 SHPRH SIGLEC6 SIMC1 SKP2 SLC10A2 SLC18A2 SLC1A7 SLC34A2 SLC39A14 SLC39A2 SLC7A5 SLCO5A1 SLIT2 SLIT3 SLURP1 SMAD2 SMC2 SMUG1 SNRPD1 SNTB1 SOD3 SOX11 SOX17 SOX5 SPACA1 SPAG9 SPARC SPARCL1 SPC25 SPDYE8 SPON1 SPRR1A SPRR1B SPRY1 SQLE ST3GAL2 STARD13 STARD8 STAT1 STIL STXBP6 SULF1 SULT2B1 SYNDIG1 SYNE1 SYNGR3 SYT11 TAF2 TAFA4 TARS1 TBX21 TDP1 TDP2 TEK TENM2 TENM3 TFPI2 TGFB2 TGFB3 TGFBI TGFBR1 TGFBR2 TGM1 TGM2 THBS1 THBS2 THSD7A THY1 TIE1 TIMP2 TIMP3 TIPARP TK1 TLR2 TLR4 TM4SF18 TMC5 TMCC2 TMEM139 TMEM204 TMEM47 TMPO TMSB15A TNFAIP6 TNFRSF10B TNFRSF10C TNFRSF10D TNFRSF11A TNFRSF11B TNFRSF12A TNFRSF13B TNFRSF13C TNFRSF14 TNFRSF17 TNFRSF18 TNFRSF19 TNFRSF1A TNFRSF1B TNFRSF21 TNFRSF25 TNFRSF4 TNFRSF6B TNFRSF8 TNFRSF9 TNFSF10 TNFSF11 TNFSF12 TNFSF13 TNFSF13B TNFSF14 TNFSF15 TNFSF18 TNFSF4 TNFSF8 TNFSF9 TNIK TNN TNNT2 TNS3 TNS4 TOP2A TOPBP1 TP53 TP63 TPSAB1 TPX2 TREM1 TREX1 TRIP13 TRPC4AP TTF2 TTK TUBA4A TUBB6 UBE2A UBE2B UBE2C UBE2N UBE2V2 UGT2B17 UNC5C UNG UVSSA VASH1 VCAN VEGFB VEGFC VGLL3 VIM VMP1 VPS18 VSTM4 VWF WDHD1 WNT2 WRN XAB2 XPA XPC XPNPEP2 XRCC1 XRCC4 XRCC5 XRCC6 YPEL4 ZBED2 ZBTB10 ZBTB32 ZCCHC24 ZEB2 ZFPM2 ZIC2 ZNF185 ZNF215 ZNF423 ZNF713 ZWINT

Column: 40164_2020_165_MOESM2_ESM.xlsx-Table_S3-Table_S3_The_significant_amplificated_regions_and_genes_among_three_clusters
Caption: that 3 immune subtypes were identified in 374 HCC samples (Additional file 3: Fig. S**2**)  Additional file 2. Additional tables
Genes (1462): A1CF AAAS AACS AAR2 ABCA9 ABCB9 ABCC9 ABCD2 ABHD16B ABI1 ABL2 ABTB3 ACACB ACAD10 ACADS ACBD6 ACHE ACKR5 ACOT8 ACSS2 ACSS3 ACTL6B ACTR5 ACTR6 ACVR1B ACVRL1 ADA ADAMTS20 ADCY6 ADIG ADIPOR1 ADIPOR2 ADNP ADORA1 ADRM1 AEBP2 AGFG2 AKR1C1 ALDH1L2 ALDH2 ALG10B ALKBH2 ALKBH4 ALX1 AMDHD1 AMHR2 AMIGO2 AMN1 ANAPC5 ANAPC7 ANGPTL1 ANHX ANKLE2 ANKRD13A ANKRD26 ANKRD33 ANKRD52 ANKRD60 ANKS1B ANO4 ANO6 ANP32D AP1S1 AP4M1 APAF1 APBB1IP APCDD1L APOBEC4 APOF APOLD1 APPL2 AQP2 AQP5 AQP6 ARF3 ARFGAP1 ARFGEF1 ARFGEF2 ARFRP1 ARHGAP21 ARHGAP40 ARHGAP9 ARHGDIB ARID2 ARL1 ARL6IP4 ARL8A ARMC3 ARPC1A ARPC1B ARPC3 ARPC5 ASAH2B ASB8 ASCL1 ASCL4 ASCL5 ASIC1 ASIP ASXL1 ATF1 ATF7 ATF7IP ATG101 ATP23 ATP2A2 ATP2B1 ATP5F1B ATP5F1C ATP5F1E ATP5MC2 ATP5MF ATP5MF-PTCD1 ATP6V0A2 ATP6V1G3 ATP9A ATXN2 ATXN7L3B AURKA AVIL AVPR1A AXDND1 AZGP1 B3GALT2 B3GNT4 B4GALT5 BAZ2A BBS10 BCAS1 BCAS4 BCAT1 BCDIN3D BCL2L1 BEND7 BEST3 BHLHE23 BHLHE41 BICD1 BICDL1 BIN2 BIRC7 BLCAP BLOC1S1 BLTP3B BMAL2 BMP7 BMS1 BORCS5 BPI BPIFA1 BPIFA2 BPIFA3 BPIFB1 BPIFB2 BPIFB3 BPIFB4 BPIFB6 BRAP BRI3BP BRINP3 BTG1 BUD31 C10orf67 C12orf42 C12orf43 C12orf56 C12orf71 C12orf75 C12orf76 C1QL4 C1orf21 C20orf173 C20orf203 C20orf204 C2CD5 CABLES2 CABP1 CACNA1C CACNA1E CACNA1S CACNA2D4 CACNB3 CALCOCO1 CALML5 CAMK1D CAMKK2 CAMSAP2 CAND1 CAPRIN2 CAPS2 CASS4 CBLN4 CBX5 CCDC184 CCDC3 CCDC38 CCDC59 CCDC60 CCDC62 CCDC63 CCDC91 CCDC92 CCER1 CCM2L CCN5 CCND2 CCNT1 CCT2 CD40 CD63 CD69 CDC123 CDC73 CDH22 CDH26 CDH4 CDK17 CDK18 CDK2 CDK2AP1 CDK5RAP1 CDKN1B CEBPB CELA1 CEP250 CEP290 CEP350 CEP83 CEP89 CERS5 CFAP251 CFAP54 CFAP73 CFHR2 CFHR5 CGA CHD6 CHFR CHI3L1 CHIT1 CHPT1 CHRNA4 CHST11 CIMIP1 CIT CKAP4 CLDN15 CLEC12A CLEC12B CLEC1A CLEC1B CLEC2A CLEC2B CLEC2D CLEC7A CLEC9A CLVS1 CMAS CMKLR1 CNBD2 CNOT2 CNPY2 CNPY4 CNTN1 COL20A1 COL26A1 COL2A1 COL9A3 COLGALT2 COMMD7 COPS5 COPS6 COPZ1 COQ10A COQ5 CORO1C COX14 COX4I2 COX6A1 COXFA4L2 CPM CPNE1 CPNE8 CPSF4 CPSF6 CRADD CREBL2 CRY1 CS CSAD CSE1L CSGALNACT2 CSPP1 CSRNP2 CSRP1 CSRP2 CSTF1 CTCFL CTDSP2 CTNNBL1 CTSA CTSZ CUX1 CUX2 CXCL12 CYB5R1 CYP24A1 CYP3A43 CYP3A5 DAO DAZAP2 DBNDD2 DBX2 DCD DCN DCTN2 DDIT3 DDN DDX11 DDX23 DDX27 DDX47 DDX51 DDX54 DDX55 DDX59 DEFB115 DEFB116 DEFB118 DEFB119 DEFB121 DEFB123 DEFB124 DEFB130A DENND5B DENR DEPDC4 DEPP1 DGKA DHH DHTKD1 DHX35 DHX37 DHX9 DIABLO DIDO1 DIP2B DLGAP4 DNAH10 DNAI7 DNAJC14 DNAJC22 DNAJC5 DNM1L DNMT3B DNTTIP1 DOK5 DPM1 DPPA2 DPPA4 DPY19L2 DRAM1 DRC10 DRC2 DSN1 DTX1 DUSP15 DUSP16 DUSP6 DYNLL1 DYNLRB1 DYRK2 E2F7 EDEM2 EDEM3 EDN3 EEA1 EEF1A2 EEF1AKMT3 EID3 EIF2B1 EIF2S2 EIF4B EIF6 ELF3 ELK3 ELK4 ELMO2 EMILIN3 EMP1 ENDOU EP400 EPB41L1 EPHB4 EPO EPPIN EPPIN-WFDC6 EPYC ERBB3 ERGIC2 ERGIC3 ERP27 ERP29 ESPL1 ESYT1 ETFBKMT ETFRF1 ETNK1 EYA2 FAABTP FAIM2 FAM163A FAM185A FAM186A FAM186B FAM209A FAM209B FAM20B FAM216A FAM217B FAM222A FAR2 FBRSL1 FBXL14 FBXO21 FBXO24 FBXW8 FGD4 FGD6 FGF23 FGF6 FGFR1OP2 FICD FIGNL2 FIS1 FKBP11 FKBP4 FMNL3 FNDC11 FOXM1 FOXN1 FOXN4 FOXS1 FRMD4A FRS2 FXYD4 GABARAPL1 GAD2 GAL3ST4 GALNT4 GALNT6 GALNT9 GARIN6 GAS2L3 GATA3 GATA5 GATC GCN1 GCNT7 GDAP1L1 GDF10 GDF11 GDF2 GDF5 GGH GGT7 GHRH GID8 GIGYF1 GIT2 GJC3 GLI1 GLIPR1 GLIPR1L1 GLIPR1L2 GLRX2 GLS2 GLT1D1 GLT8D2 GLTP GLUL GNAS GNB2 GNPTAB GNS GOLGA3 GOLT1B GPC2 GPD1 GPN3 GPR158 GPR19 GPR25 GPR37L1 GPR84 GPRC5A GPRC5D GRIN2B GRIP1 GSS GTF2H3 GTSF1 GUCA1C GXYLT1 GYS2 H1-7 H3-5 HAL HBP1 HCAR1 HCAR2 HCAR3 HCFC2 HCK HDAC7 HEBP1 HECTD4 HELB HELZ2 HIGD1C HIP1R HM13 HMCN1 HMGA2 HNF1A HNRNPA1 HNRNPF HOXC10 HOXC11 HOXC12 HOXC13 HOXC4 HOXC5 HOXC6 HOXC8 HOXC9 HRH3 HRK HSD17B6 HSP90B1 HSPB8 HVCN1 IAPP ID1 IER5 IFNAR1 IFNG IFT22 IFT81 IGF1 IGFBP6 IGFN1 IKBIP IKZF4 IL22 IL23A IL26 INAVA INHBC INHBE INTS13 IPO8 IPO9 IRAG2 IRAK3 IRAK4 ISCU ITFG2 ITGA5 ITGA7 ITGB7 ITIH2 ITIH5 ITPR2 IVNS1ABP JPH2 KANSL2 KCNB1 KCNC2 KCNG1 KCNH3 KCNJ8 KCNK15 KCNMB4 KCNQ2 KCNS1 KCNT2 KCTD10 KDM2B KDM5B KERA KIAA1614 KIAA1755 KICS2 KIF14 KIF16B KIF21A KIF21B KIF3B KIF5A KIN KITLG KLHL12 KLHL42 KLRC1 KLRC2 KLRC3 KLRC4 KLRC4-KLRK1 KLRD1 KLRF1 KLRF2 KLRK1 KMT2D KMT5A KNTC1 KRAS KRR1 KRT1 KRT18 KRT2 KRT3 KRT4 KRT5 KRT6A KRT6B KRT6C KRT7 KRT71 KRT72 KRT73 KRT74 KRT75 KRT76 KRT77 KRT78 KRT79 KRT8 KRT80 KRT81 KRT82 KRT83 KRT84 KRT85 KRT86 KSR2 LACRT LAD1 LALBA LAMA5 LAMC1 LAMC2 LAMTOR4 LARP4 LBP LDB3 LDHB LEMD3 LETMD1 LGR5 LGR6 LHX4 LHX5 LIMA1 LIN7A LKAAEAR1 LLPH LMBR1L LMNTD1 LMOD1 LPIN3 LRCH4 LRCOL1 LRIG3 LRP1 LRP6 LRRC10 LRRC17 LRRIQ1 LRRK2 LRWD1 LSM14B LTA4H LUM LYLDT1 LYZ MAFB MAGOHB MANBAL MANSC1 MANSC4 MAP1LC3A MAP1LC3B2 MAP3K12 MAPKAPK5 MAPRE1 MATN4 MBD6 MBLAC1 MC3R MCM10 MCM3AP MCM7 MCMDC2 MCRS1 MED13L MED21 MEPCE METAP2 METTL1 METTL25 MGAT4C MIMS2 MIP MKX MLEC MMAB MMP17 MMP19 MMP24 MMP24OS MMP9 MOCS3 MOGAT3 MON2 MORC1 MORN3 MOSPD3 MPHOSPH9 MR1 MRGBP MROH8 MRPL42 MRPS35 MSI1 MSRB2 MSRB3 MTCL2 MTERF2 MTG2 MTRFR MUC12 MUC17 MUC19 MUC3A MUCL1 MVK MYBPC1 MYBPH MYF5 MYF6 MYG1 MYH7B MYL10 MYL2 MYL6 MYL6B MYL9 MYLK2 MYO18A MYO1A MYO1H MYO3A MYOG MYRFL MYT1 NAA25 NAB2 NABP2 NACA NAP1L1 NAT16 NAV1 NAV3 NCF2 NCKAP1L NCKAP5L NCOA3 NCOA5 NCOA6 NCOR2 NDRG3 NDUFA12 NEBL NEDD1 NEK7 NELFCD NELL2 NEMP1 NET1 NEURL2 NEUROD4 NFATC2 NFE2 NFS1 NFYB NIBAN1 NINJ2 NKAIN3 NKAIN4 NLK NMNAT2 NNAT NOC4L NOL4L NOPCHAP1 NOS1 NPBWR2 NPEPL1 NPFF NPHS2 NPL NR1H4 NR2C1 NR4A1 NR5A2 NRIP2 NT5DC3 NTF3 NTN4 NTS NTSR1 NUAK1 NUCKS1 NUDT4 NUDT5 NUP107 NUP37 NXPH4 NYAP1 OAS1 OAS2 OAS3 OASL OCSTAMP ODR4 OGFOD2 OGFR OLR1 OPRL1 OPTN OR10A7 OR10AD1 OR10P1 OR2AE1 OR2AP1 OR6C1 OR6C2 OR6C3 OR6C4 OR6C6 OR6C65 OR6C68 OR6C70 OR6C74 OR6C75 OR6C76 OR8S1 OR9K2 ORAI1 ORAI2 ORMDL2 OSBPL2 OSBPL8 OSER1 OTOGL OTUD1 OVCH1 P2RX2 P2RX4 P2RX7 PA2G4 PABPC1L PAH PAN2 PARD6B PARPBP PAWR PCBP2 PCED1B PCIF1 PCK1 PCMTD2 PCOLCE PDAP1 PDC PDE1B PDE3A PDE6H PDRG1 PDSS1 PDZRN4 PEBP1 PEDS1 PEDS1-UBE2V1 PFDN4 PFDN5 PFKM PGAM5 PHACTR3 PHETA1 PHF20 PHLDA1 PHLDA3 PHYH PI3 PIGS PIGT PIGU PIK3CG PILRA PILRB PIPOX PITPNM2 PKIG PKP1 PKP2 PLA2G1B PLA2G4A PLAGL2 PLBD1 PLBD2 PLCG1 PLEKHG7 PLOD3 PLTP PLXNC1 PM20D1 PMCH PMEL PMEPA1 POC1B POC1B-GALNT4 POFUT1 POLE POLR2J POLR2J2 POLR2J3 POLR3B POP5 POP7 POU6F1 PPDPF PPFIA2 PPFIA4 PPFIBP1 PPHLN1 PPM1H PPP1CC PPP1R12A PPP1R12B PPP1R16B PPP1R1A PPP1R35 PPP1R3D PPP1R42 PPTC7 PRB1 PRDM4 PRELID3B PREX1 PRG4 PRICKLE1 PRIM1 PRKAB1 PRKAG1 PRKAR2B PRKCQ PRKG1 PRKRIP1 PROCR PRPF18 PRPF40B PRPF6 PRPH PRR13 PRR4 PRTFDC1 PSMA7 PTCD1 PTCHD3 PTF1A PTGES3 PTGIS PTGS2 PTHLH PTK6 PTPN1 PTPN11 PTPN7 PTPRB PTPRC PTPRQ PTPRR PUS1 PUS7 PUS7L PVRIG PWP1 PXMP2 PXN PYM1 PYROXD1 QSOX1 R3HDM2 RAB18 RAB21 RAB22A RAB29 RAB35 RAB3IP RAB5B RAB5IF RABIF RACGAP1 RAD9B RAE1 RALGAPB RALGPS2 RAP1B RAPGEF3 RARG RASA4 RASA4B RASAL1 RASAL2 RASGEF1A RASSF3 RASSF4 RASSF8 RASSF9 RBBP8NL RBL1 RBM12 RBM19 RBM38 RBM39 RBMS2 RBP3 RBPJL RDH16 RDH5 RECQL REDIC1 REM1 REP15 RERG RESF1 RET RFC5 RFLNA RFX4 RGL1 RGS1 RGS13 RGS16 RGS18 RGS19 RGS2 RGS21 RGS8 RGSL1 RHEBL1 RIC8B RILPL1 RILPL2 RIMS4 RIPOR3 RITA1 RLIG1 RNASEL RND1 RNF10 RNF114 RNF2 RNF34 RNF41 RNFT2 RNPEP RO60 ROMO1 RPAP3 RPH3A RPL41 RPL6 RPLP0 RPN2 RPRD1B RPS21 RPS26 RTEL1 RTF2 RXYLT1 SACK1C SACK1D SALL4 SAMD10 SAMHD1 SAP25 SARNP SART3 SAXO6 SBNO1 SCAF11 SCAND1 SCARB1 SCN8A SCYL2 SDC4 SDR9C7 SDS SDSL SEC61A2 SELPLG SEMG1 SEMG2 SENP1 SEPHS1 SERPINE1 SFMBT2 SFSWAP SH2B2 SH2B3 SHCBP1L SHISA4 SHMT2 SINHCAF SIRT4 SLA2 SLC11A2 SLC12A5 SLC12A9 SLC13A2 SLC13A3 SLC15A4 SLC16A7 SLC17A8 SLC17A9 SLC25A3 SLC2A10 SLC2A13 SLC32A1 SLC35E3 SLC35H1 SLC38A1 SLC38A2 SLC38A4 SLC39A5 SLC41A1 SLC41A2 SLC48A1 SLC4A8 SLC5A8 SLC60A1 SLC61A1 SLC6A15 SLC8B1 SLC9A8 SLCO1A2 SLCO1B1 SLCO1B3 SLCO1C1 SLCO4A1 SLPI SMAGP SMARCC2 SMARCD1 SMCO2 SMG7 SMUG1 SNAI1 SNRNP35 SNRPF SNX21 SOAT1 SOAT2 SOCS2 SOX18 SOX5 SP1 SP7 SPACA1 SPACDR SPAG4 SPATA2 SPATA25 SPATS2 SPDYE2 SPDYE3 SPDYE6 SPIC SPINT3 SPINT4 SPMIP11 SPO11 SPPL3 SPRING1 SPRYD3 SPRYD4 SPX SRC SRGAP1 SRMS SRPK2 SRRM4 SRRT SRSF9 SS18L1 SSH1 SSPN ST8SIA1 STAB2 STAC3 STAG3 STAT2 STAT6 STAU1 STK38L STK4 STMN3 STX16 STX6 STYK1 SUDS3 SULF2 SUN5 SUOX SVOP SWT1 SYCP2 SYCP3 SYS1 SYT1 SYT2 TAC3 TAF3 TAF4 TAF6 TAFA2 TAMALIN TAOK3 TARBP2 TAS2R10 TAS2R13 TAS2R30 TAS2R7 TAS2R8 TAS2R9 TBC1D15 TBC1D30 TBK1 TBX3 TBX5 TCEA2 TCF24 TCFL5 TCHP TCP11L2 TCTN1 TCTN2 TDG TDRD5 TEAD4 TEDDM1 TESC TESPA1 TEX35 TFAP2C TFCP2 TFR2 TGIF2 TGIF2-RAB5IF TGM2 THAP2 TIGAR TIMELESS TIMM17A TLDC2 TM7SF3 TM9SF4 TMBIM4 TMBIM6 TMCC3 TMED2 TMEM106C TMEM116 TMEM117 TMEM119 TMEM132B TMEM132C TMEM132D TMEM183A TMEM225B TMEM233 TMEM263 TMEM52B TMEM72 TMEM9 TMPO TMPRSS12 TMT1A TMT1B TMTC1 TMTC2 TMTC3 TNFRSF6B TNNC2 TNNI1 TNNT2 TNS2 TOMM34 TOP1 TOR1AIP1 TOR1AIP2 TOR3A TP53INP2 TP53RK TP53TG5 TPCN1 TPD52L2 TPH2 TPR TPX2 TRAFD1 TRAPPC14 TRHDE TRIAP1 TRIM4 TRIM56 TRIP6 TRMT1L TROAP TRPC4AP TRPV4 TSC22D4 TSEN15 TSFM TSHZ2 TSPAN11 TSPAN19 TSPAN8 TTI1 TTLL9 TTPA TUBA1A TUBA1B TUBA1C TUBAL3 TUBB1 TWF1 TXNRD1 UBC UBE2C UBE2N UBE2T UBE2V1 UBE3B UCHL5 UCKL1 UCMA UCN3 UFSP1 ULK1 UNC119 UNC119B UNG UPK3BL1 UQCC1 UQCC6 USP15 USP30 USP44 UTP20 VAPB VDR VEZT VGF VPS29 VPS33A VPS37B VSIG10 VSTM2L WASHC3 WASHC4 WFDC10A WFDC10B WFDC11 WFDC12 WFDC13 WFDC2 WFDC3 WFDC5 WFDC6 WFDC8 WFDC9 WIF1 WNK1 WNT1 WNT10B WNT5B WSB2 WSCD2 XKR7 XPOT XPR1 YAF2 YARS2 YBX3 YEATS4 YTHDF1 YWHAB ZAN ZBED8L ZBP1 ZBTB39 ZC3H10 ZC3H11D ZCRB1 ZCWPW1 ZDHHC17 ZFC3H1 ZFP64 ZGPAT ZHX3 ZKSCAN1 ZKSCAN5 ZMYND8 ZNF10 ZNF140 ZNF217 ZNF22 ZNF239 ZNF26 ZNF268 ZNF281 ZNF3 ZNF32 ZNF334 ZNF335 ZNF33B ZNF385A ZNF394 ZNF485 ZNF487 ZNF488 ZNF512B ZNF605 ZNF641 ZNF648 ZNF655 ZNF664 ZNF740 ZNF789 ZNF831 ZNF84 ZNF891 ZNFX1 ZNHIT1 ZSCAN21 ZSCAN25 ZSWIM1 ZSWIM3

Column: 40164_2020_165_MOESM2_ESM.xlsx-Table_S4-Table_S4_The_significant_deleted_regions_and_genes_among_three_clusters
Caption: that 3 immune subtypes were identified in 374 HCC samples (Additional file 3: Fig. S**2**)  Additional file 2. Additional tables
Genes (778): AAGAB ABHD17C ABHD2 ABR ACADVL ACAN ACAP1 ACSBG1 ACTC1 ADAM10 ADAMTS7 ADAMTSL3 ADPGK AEN AFG2B AGBL1 AIPL1 AKAP13 ALDH1A2 ALDH1A3 ALOX12 ALOX12B ALOX15 ALOX15B ALOXE3 ALPK3 ANKDD1A ANKFY1 ANKRD34C ANKRD63 ANP32A ANPEP ANXA2 AP3B2 AP3S2 AP4E1 APBA2 APH1B APOA1 APOA4 APOA5 APOC3 AQP9 AQR ARHGAP11A ARHGAP11B ARHGEF12 ARID3B ARIH1 ARNT2 ARPIN ARPIN-AP3S2 ARPP19 ARRB2 ARRDC4 ASB7 ASGR1 ASGR2 ASPA ATOSA ATP10A ATP1B2 ATP2A3 ATP8B4 AVEN B2M BACC1 BAHD1 BBS4 BCL2A1 BCL2L10 BCL6B BCO2 BLM BLOC1S6 BMF BNC1 BNIP2 BTBD1 BUB1B BUB1B-PAK6 BUD13 C11orf52 C11orf71 C15orf40 C15orf61 C15orf62 C17orf100 C17orf107 C1QBP C2CD4A C2CD4B CA12 CADM1 CALML4 CAMKK1 CAMTA2 CAPN3 CATSPER2 CCDC32 CCDC33 CCDC42 CCDC9B CCNB2 CCNDBP1 CCPG1 CCZ1B CD276 CD68 CDAN1 CDIN1 CELF6 CEMIP CEP152 CFAP161 CFAP52 CFAP68 CGNL1 CHAC1 CHD2 CHD3 CHP1 CHRM5 CHRNA3 CHRNA5 CHRNA7 CHRNB1 CHRNB4 CHRNE CHST14 CHSY1 CIAO2A CIB1 CIB2 CILP CIMAP1C CKMT1A CKMT1B CLDN25 CLDN7 CLEC10A CLK3 CLN6 CLPX CLUH CNTROB COMMD4 COPS2 CORO2B COX5A COXFA4L3 CPEB1 CPLX3 CRABP1 CRTC3 CRYAB CSK CSMD1 CSNK1G1 CSPG4 CTDNEP1 CTDSPL2 CTNS CTSH CTXN2 CTXND1 CXCL16 CYB5D1 CYB5D2 CYFIP1 CYP11A1 CYP19A1 CYP1A1 CYP1A2 DAPK2 DENND4A DERL2 DET1 DHRS7C DHX33 DIS3L DISP2 DIXDC1 DLAT DLG4 DLL4 DMXL2 DNAAF4 DNAH2 DNAJA4 DNAJC17 DPH6 DPP8 DTWD1 DUOX1 DUOX2 DUOXA1 DUOXA2 DUT DVL2 EDC3 EFL1 EFNB3 EHD4 EID1 EIF2AK4 EIF3J EIF4A1 EIF5A ELL3 ELP5 EMC4 EMC6 EMC7 ENO3 ENTREP2 EPB42 ETFA EXD1 EYA1 FAH FAM174B FAM219B FAM227B FAM81A FAN1 FANCI FBN1 FBXL22 FBXO22 FBXO39 FDXACB1 FEM1B FES FGF11 FGF7 FLCN FMN1 FOXB1 FRMD5 FSD2 FSIP1 FURIN FXR2 GABARAP GABPB1 GABRA5 GABRB3 GABRG3 GALK2 GANC GAS7 GATM GCHFR GCNT3 GCOM1 GDPGP1 GGT6 GJD2 GLCE GLDN GLP2R GLTPD2 GNB5 GOLGA6A GOLGA6B GOLGA6C GOLGA6D GOLGA6L1 GOLGA6L10 GOLGA6L2 GOLGA6L22 GOLGA6L4 GOLGA6L7 GOLGA6L9 GOLGA8A GOLGA8B GOLGA8F GOLGA8G GOLGA8J GOLGA8M GOLGA8S GOLM2 GP1BA GPR176 GPS2 GRAMD2A GREM1 GSG1L2 GTF2A2 GUCY2D HACD3 HAPLN3 HASPIN HAUS2 HCN4 HDC HDDC3 HDGFL3 HERC1 HERC2 HEXA HIGD2B HMG20A HOMER2 HSPB2 HTR3A HTR3B HYKK HYPK ICE2 IDH2 IDH3A IGDCC3 IGDCC4 IGF1R IGSF9B IL16 IL18 IMP3 INAFM2 INCA1 INO80 INSYN1 INTS14 IQCH IQGAP1 IREB2 ISG20 ISL2 ISLR ISLR2 ITGA11 ITGAE ITPKA IVD JMJD7 JMJD7-PLA2G4B KATNBL1 KBTBD13 KCNAB3 KCTD11 KDM6B KIAA0753 KIF1C KIF23 KIF7 KLF13 KLHL25 KNL1 KNSTRN LACTB LARP6 LCMT2 LCTL LDHAL6B LEO1 LINGO1 LINS1 LIPC LMAN1L LOC728392 LOXL1 LPCAT4 LRRC28 LRRC49 LRRC57 LRRK1 LTK LYSMD2 LYSMD4 MAGEL2 MAN2A2 MAN2C1 MAP1A MAP2K1 MAP2K5 MAPDA MAPK6 MAPKBP1 MCTP2 MED11 MED31 MEF2A MEGF11 MEIS2 MESD MESP1 MESP2 METTL16 MEX3B MFAP1 MFGE8 MFSD6L MGA MINAR1 MINDY2 MINK1 MIPOL1 MIS12 MKRN3 MNS1 MNT MORF4L1 MPDU1 MPI MRPL46 MRPS11 MTFMT MTHFS MTMR10 MYBBP1A MYEF2 MYH10 MYH13 MYO1E MYO5A MYO5C MYO9A MYOCD MYZAP NAA38 NCBP3 NDN NDUFAF1 NEDD4 NEIL1 NEO1 NEURL4 NGRN NIPA1 NIPA2 NKAPD1 NLGN2 NLRP1 NMB NNMT NOP10 NOX5 NPAP1 NPTN NR2E3 NR2F2 NRG4 NSMCE3 NTN1 NTRK3 NUP88 NUSAP1 NUTM1 NXPE1 NXPE2 NXPE4 OAZ2 OCA2 OIP5 ONECUT1 OR1A1 OR1A2 OR1D2 OR1D4 OR1D5 OR1E1 OR1E2 OR1G1 OR3A1 OR3A2 OR3A3 OR4F15 OR4F6 OTUD7A P2RX1 P2RX5 PAFAH1B1 PAK6 PAQR5 PARP16 PARP6 PATL2 PCLAF PDCD7 PDE8A PDIA3 PEAK1 PELP1 PEX11A PFN1 PGBD4 PGPEP1L PHF23 PHGR1 PIAS1 PIERCE2 PIF1 PIGB PIGBOS1 PIH1D2 PIK3R5 PIK3R6 PIMREG PITPNM3 PKM PLA2G4B PLA2G4D PLA2G4E PLA2G4F PLCB2 PLD2 PLD6 PLEKHO2 PLET1 PLIN1 PLSCR3 PML PMS2 POLG POLR2A POLR2M POU2F3 PPCDC PPIB PPIP5K1 PPP1R14D PRC1 PRMT2IP PRTG PSMA4 PSMB6 PSTPIP1 PTPN9 PTS PYGO1 RAB11A RAB27A RAB8B RABEP1 RAD51 RAMAC RAP1GAP2 RASGRF1 RASGRP1 RASL12 RBM7 RBPMS2 RCCD1 RCN2 RCVRN REC114 REXO2 RFX7 RHCG RHOV RLBP1 RMDN3 RNASEK RNF111 RNF167 RORA RPAIN RPAP1 RPL4 RPLP1 RPP25 RPS17 RPS27L RPUSD2 RSL24D1 RTF1 RYR3 SAT2 SAXO2 SCAMP2 SCAMP5 SCG3 SCG5 SCIMP SDHD SEC11A SECISBP2L SELENOS SEMA4B SEMA6D SEMA7A SENP3 SENP8 SERF2 SERINC4 SERPINF1 SERPINF2 SGSM2 SH2D7 SH3GL3 SHBG SHC4 SHF SHPK SIK3 SIN3A SKIC8 SKOR1 SLC12A1 SLC12A6 SLC13A5 SLC16A11 SLC16A13 SLC24A1 SLC24A5 SLC25A11 SLC27A2 SLC28A1 SLC28A2 SLC2A4 SLC30A4 SLC35G6 SLC51B SLC52A1 SLTM SMAD3 SMAD6 SMG6 SMTNL2 SNAP23 SNAPC5 SNRPA1 SNRPN SNUPN SNURF SNX1 SNX22 SNX33 SORD SOX15 SPAG7 SPATA19 SPATA22 SPATS1 SPDYE4 SPEM1 SPEM2 SPESP1 SPG11 SPG21 SPINT1 SPNS2 SPNS3 SPPL2A SPRED1 SPTBN5 SQOR SRP14 SRR ST20-MTHFS STARD5 STARD9 STOML1 STRA6 STRC STX8 SV2B SYNM TAX1BP3 TBC1D21 TBC1D2B TCF12 TEKT1 TERB2 TEX12 TEX9 TGM5 TGM7 THAP10 THBS1 THSD4 TICRR TIMM22 TIMM8B TIPE3 TIPIN TJP1 TLCD2 TLCD5 TLE3 TLN2 TLNRD1 TM4SF5 TM6SF1 TMC3 TMCO5A TMED3 TMEM102 TMEM202 TMEM256 TMEM266 TMEM62 TMEM87A TMEM88 TMEM95 TMOD2 TMOD3 TMPRSS5 TNFSF12 TNFSF12-TNFSF13 TNFSF13 TNK1 TP53 TP53BP1 TPM1 TRAPPC1 TRIM69 TRIP4 TRPM1 TRPM7 TRPV1 TRPV3 TSLIG3B TSPAN3 TSR1 TTBK2 TTC23 TTLL13 TUBGCP4 TUBGCP5 TXNDC17 TYRO3 UACA UBAP1L UBE2G1 UBE2Q2 UBE3A UBL7 UBR1 ULK3 UNC13C UNC45A USP28 USP3 USP43 USP50 USP6 USP8 VMO1 VPS13C VPS18 VPS33B VPS39 VWA8 WDR72 WDR73 WDR76 WDR81 WDR93 WHAMM WRAP53 WSCD1 XAF1 YBX2 YWHAE ZBTB16 ZBTB4 ZFAND6 ZFP3 ZFYVE19 ZMYND15 ZNF106 ZNF232 ZNF280D ZNF592 ZNF594 ZNF609 ZNF710 ZNF770 ZNF774 ZPR1 ZSCAN2 ZSCAN29 ZW10 ZWILCH ZZEF1

Column: 40164_2020_165_MOESM2_ESM.xlsx-Table_S5-Table_S5_The_list_of_74_immunomodulators
Caption: that 3 immune subtypes were identified in 374 HCC samples (Additional file 3: Fig. S**2**)  Additional file 2. Additional tables
Genes (76): ADORA2A ARG1 BTLA BTN3A1 BTN3A2 CCL5 CD27 CD274 CD276 CD28 CD40 CD40LG CD70 CD80 CTLA4 CX3CL1 CXCL10 CXCL9 EDNRB ENTPD1 GZMA HAVCR2 HLA-A HLA-B HLA-C HLA-DPA1 HLA-DPB1 HLA-DQA1 HLA-DQA2 HLA-DQB1 HLA-DQB2 HLA-DRA HLA-DRB1 HLA-DRB5 HMGB1 ICAM1 ICOS ICOSLG IDO1 IFNA1 IFNA2 IFNG IL10 IL12A IL13 IL1A IL1B IL2 IL2RA IL4 ITGB2 KIR2DL1 KIR2DL3 LAG3 MICA MICB PDCD1 PDCD1LG2 PRF1 SELP SIGLEC15 SLAMF7 TGFB1 TIGIT TLR4 TNF TNFRSF14 TNFRSF18 TNFRSF4 TNFRSF9 TNFSF4 TNFSF9 VEGFA VEGFB VSIR VTCN1

Column: 40164_2020_165_MOESM2_ESM.xlsx-Table_S6-Unnamed_1
Caption: that 3 immune subtypes were identified in 374 HCC samples (Additional file 3: Fig. S**2**)  Additional file 2. Additional tables
Genes (28): ARG1 CCL5 CD276 CD40LG CD80 CTLA4 CXCL10 CXCL9 EDNRB HAVCR2 HLA-A ICOS IFNG IL10 IL1A IL2RA ITGB2 PDCD1 SELP SLAMF7 TGFB1 TIGIT TLR4 TNF TNFRSF9 TNFSF9 VEGFB VTCN1

Column: 40164_2020_165_MOESM2_ESM.xlsx-Table_S8-Table_S8_The_mRNA_signatures_robustly_associated_with_immune_subtyes
Caption: that 3 immune subtypes were identified in 374 HCC samples (Additional file 3: Fig. S**2**)  Additional file 2. Additional tables
Genes (112): AASS ADAMDEC1 ADRA2B APBA1 ASPA ATOH8 ATP6V0D2 AURKB BDH1 BIRC5 BOC BTNL9 C7 CA9 CAPG CASQ2 CAVIN2 CCDC85A CCNB1 CCNE1 CCR3 CD177 CDC20 CDT1 CENPM CEP55 CERS1 CLEC3B COXFA4L3 CPED1 CTSE CYP2C8 DNASE1L3 EDNRB EMCN EPO FAM107A FAM124B FAT4 FBLN2 FBLN5 FCGBP FMO2 G6PD GAL GALNT15 GALNT16 GNA14 GOLGA6A GPIHBP1 GPR17 GPR84 GPX2 IL4I1 INSIG1 KIF2C KL KLF9 KSR2 LDB2 LGALS3BP MDK MMP12 MMP9 NPY1R PCDHGA3 PCSK1N PDE2A PLA2G2D PLK1 PNCK PTGER3 PTTG1 RAB42 RANBP3L RASGEF1A RGS20 RUNX1T1 SAPCD2 SFN SKA1 SLC16A3 SLC1A1 SLC1A5 SLC22A8 SLC25A15 SLC38A1 SLC6A8 SMIM22 SOCS2 SOHLH2 SPATA46 SPOCD1 SPP1 ST6GALNAC3 STEAP4 SYBU TAT TEK TM4SF19 TMEM100 TMSB10 TNFRSF17 TNFRSF18 TREM1 TREM2 UCHL1 ZBED2 ZBTB16 ZDHHC11B ZNF296 ZNF366

Column: 40164_2020_165_MOESM2_ESM.xlsx-Table_S11-Unnamed_2
Caption: that 3 immune subtypes were identified in 374 HCC samples (Additional file 3: Fig. S**2**)  Additional file 2. Additional tables
Genes (82): ABCC1 ADGRA1 ADGRV1 AIP ANKRD13D ARHGAP45 BAHCC1 BAX BLVRA CBX4 CD82 CDCP1 CDK15 CDK5R1 CIRBP CMTM3 DGKG DPF1 ERICH1 FGF22 FOXK1 FRMD1 GALNT9 GDI1 GRK5 HCN2 HIVEP2 HPS4 HTT IFRD1 IQCE ITPA JARID2 KDM4B LGALS3BP LRMDA LTBP1 LTBP3 LYPD1 MRPL55 NEDD1 NFE2L3 NPM1 PACS1 PDE4D PDLIM3 PEPD PHYHD1 PKM PLEKHO1 POU2F2 PPIL2 QTGAL RGS12 RNF220 ROR1 RPTOR RSRC2 S100A2 SLC12A2 SLC1A5 SLC38A1 SMAD2 SPOCK1 SPP1 SRCIN1 TACC1 TECPR1 THSD4 TMEM165 TNN TNRC6C TRIM65 TYK2 UCK2 UGP2 ULK4 USH1C VMP1 WDFY2 ZC3HAV1 ZSCAN31
